Source: Rummagene, which extracts columns of genes from supplementary tables. Genes are given as human symbols even where the study used another organism, and not in the table's order.

Genes (5): SLC38A4, SLC6A14, SLC7A1, SLC7A2, SLC7A3
Column: biomolecules-16-00132.nxml-Table_1-Gene_Name

Genes (6): SLC25A15, SLC25A2, SLC25A29, SLC38A9, SLC66A1, SLC7A14
Column: biomolecules-16-00132.nxml-Table_2-Gene_Name

Genes (8): SLC25A29, SLC38A9, SLC3A1, SLC6A14, SLC7A1, SLC7A2, SLC7A3, SLC7A7
Column: biomolecules-16-00132.nxml-Table_3-Transporter

Paper: PMC12839458
